Paper: PMC9584938 (part 1 of 2)
Gene lists read by software from the paper's tables and supplementary files (Rummagene). Names were converted to human gene symbols, whatever the organism studied; row order is not kept.

Column: 41467_2022_33951_MOESM9_ESM.xlsx-1_All_XLs_5__FDR-GeneNameA
Caption: utilizing FLAG-, GFP-, and mCherry-tagged versions of FLOT1 and FLOT2 (Supplementary Figs. 5b and **6**)  Dataset 6
Genes (225): ABCG4, ACOT7, ADSS2, AFF1, AGFG1, ALB, ALDOA, ALKBH3, ARHGDIA, ATP5F1C, ATP6V1D, BHMT, BTF3L4, CA2, CA3, CACYBP, CALR, CAP1, CCDC77, CCT4, CCT5, CCT6A, CCT7, CCT8, CDC37, CDK5RAP2, CEP350, CFL1, CKB, CLSPN, COA7, COPB1, CS, CWC27, CYCS, DEPDC1, DIS3L2, DNAI3, DPY30, DST, DUS2, EDF1, EEF1B2, EEF1D, EEF2, EIF2AK1, EIF3I, EIF4B, EIF4H, EIF5A2, ENO1, FDPS, FKBP2, FLNA, FLOT1, FLOT2, GAPDH, GART, GATD3, GLG1, GLOD4, GLRX3, GOT2, GPC1, GPR39, GSTZ1, H2AC11, H2BC10, H2BC12, H2BC12L, H2BC13, H2BC21, H2BC9, H3C13, HMGB1, HMGB2, HMGN2, HMGN3, HNRNPA2B1, HNRNPAB, HNRNPC, HNRNPM, HNRNPU, HOMER3, HSD17B12, HSD17B4, HSP90AA1, HSP90AB1, HSP90B1, HSPA1B, HSPA4, HSPA5, HSPA8, HSPA9, HSPD1, HSPE1, HSPH1, IARS1, IGF2R, INSR, KHSRP, KIF5B, LAMA2, LRIG2, LRRIQ1, MAGOHB, MAP4, MARCKS, MAT2A, MDH1, MRPS9, MSANTD4, MSN, MTHFD1, MTRR, MYH9, NAA25, NANS, NASP, NEFM, NIBAN3, NOPCHAP1, NPM1, NSMAF, NUCKS1, NUCLEOLIN, PA2G4, PABPC1, PAICS, PANX3, PARD3B, PCDH12, PCMT1, PCNP, PDAP1, PDCD5, PDIA3, PDIA6, PFDN6, PGAM1, PGAM2, PGK1, PGM3, PHB1, PHB2, PHLDB3, PIN4, PLEC, PNN, PPA1, PPIA, PPP2CA, PRDX1, PRDX2, PRDX6, PRKCSH, PSAT1, PSMA2, PTMS, RAN, RANBP1, REDIC1, RPL10A, RPL11, RPL13, RPL14, RPL19, RPL21, RPL22, RPL24, RPL26L1, RPL28, RPL31, RPL32, RPL36, RPL36AL, RPL4, RPL5, RPL6, RPL7A, RPS11, RPS15, RPS19, RPS2, RPS25, RPS3A, RPS6, RPS7, RRM1, SARNP, SEPTIN1, SEPTIN9, SERBP1, SET, SLC1A6, SLK, SMCR8, SND1, SOD1, SPATA22, SPTAN1, SSB, STIP1, STMN1, SUB1, TAGLN2, TBCA, TCP1, TIMM13, TKT, TMSB10, TNIP1, TOMM34, TPT1, TRAP1, TTBK2, UBE2L3, UBE2M, VBP1, WARS1, WDR1, XRCC6, YWHAB, ZMYND15, ZRANB2

Column: 41467_2022_33951_MOESM9_ESM.xlsx-1_All_XLs_5__FDR-GeneNameB
Caption: utilizing FLAG-, GFP-, and mCherry-tagged versions of FLOT1 and FLOT2 (Supplementary Figs. 5b and **6**)  Dataset 6
Genes (237): ACKR4, ACOT7, ACTA1, AGFG1, ALB, ALDOA, ANKAR, ARHGAP6, ARHGDIA, ATP5F1C, ATP6V1D, BTF3L4, C1QBP, CA2, CACYBP, CALR, CAP1, CCT2, CCT4, CCT6A, CCT7, CDC37, CFL1, COA7, CS, CWC27, CYCS, DLEC1, DPY30, DST, DTX3L, EDF1, EEF1B2, EEF1D, EEF2, EGLN3, EIF2B3, EIF3I, EIF4B, EIF4H, EIF5A2, ENO1, EXOC4, F3, FAAP20, FAM162B, FDPS, FKBP2, FLNA, FLOT1, FLOT2, FRA10AC1, FTH1, GAPDH, GART, GATD3, GCN1, GLG1, GLOD4, GOT2, H2AC11, H2AC18, H2AC7, H2AX, H2AZ1, H2BC10, H2BC12, H2BC13, H2BC9, H3C13, HIRIP3, HMGB1, HMGB2, HMGN2, HMGN3, HNRNPA2B1, HNRNPAB, HNRNPC, HNRNPM, HNRNPU, HSD17B4, HSP90AA1, HSP90AB1, HSP90B1, HSPA1B, HSPA4, HSPA5, HSPA8, HSPA9, HSPD1, HSPE1, HSPH1, HYPK, IARS1, IGF2R, INMT, INTU, ITK, KHSRP, KIAA1328, MAGOHB, MAP4, MAPKAPK2, MARCKS, MAT2A, MBD1, MDH1, MEN1, MRPS9, MSN, MTHFD1, MYH9, NANS, NASP, NEFM, NKTR, NLRP7, NOP14, NOPCHAP1, NPM1, NSD1, NUCKS1, NUCLEOLIN, NUFIP2, OR5L2, PA2G4, PABPC1, PAICS, PANX3, PCMT1, PCNP, PDAP1, PDCD5, PDIA3, PDIA6, PFDN2, PFDN6, PGAM1, PGAM2, PGK1, PGM3, PHB1, PHB2, PIN4, PLEC, PNN, POF1B, POLA1, PPA1, PPIA, PPP2CA, PRDX1, PRDX6, PRPF6, PSAT1, PSMA2, PTCH1, PTMS, PTPA, RAN, RANBP1, RFC3, RNASEH2A, RPL10A, RPL11, RPL12, RPL13, RPL14, RPL19, RPL21, RPL22, RPL23, RPL24, RPL26L1, RPL28, RPL32, RPL35, RPL36, RPL36AL, RPL4, RPL5, RPL6, RPL7A, RPL8, RPS11, RPS14, RPS15, RPS19, RPS2, RPS21, RPS25, RPS3A, RPS6, RPS7, RRM1, RSAD2, SARNP, SCAF1, SCN11A, SEPTIN1, SEPTIN9, SERBP1, SERPINI2, SET, SLC4A11, SLC9A4, SLK, SMC4, SND1, SOD1, SPTAN1, SPTBN1, SSB, STIP1, STMN1, STRN4, SUB1, SYCP2L, TAGLN2, TBCA, TCP1, TESPA1, THAP9, TIMM13, TKT, TMSB10, TOMM34, TPT1, TRAP1, TRPV3, UBE2L3, UBE2M, WDR1, XRCC6, YWHAB, ZFP42, ZRANB2

Column: 41467_2022_33951_MOESM9_ESM.xlsx-2_All_XLs_1__FDR-GeneNameA
Caption: utilizing FLAG-, GFP-, and mCherry-tagged versions of FLOT1 and FLOT2 (Supplementary Figs. 5b and **6**)  Dataset 6
Genes (212): ABCC11, ABCG4, ACOT7, ADGRE5, ADSS2, AGFG1, ALB, ALDOA, ALKBH3, ARHGDIA, ATIC, ATP5F1B, ATP5F1C, ATP6V1D, BTF3, BTF3L4, CA2, CA3, CACYBP, CALR, CAP1, CCDC77, CCT4, CCT6A, CCT7, CCT8, CDC37, CFL1, CKB, COA7, COPB1, CS, CTPS1, CWC27, CYCS, DLD, DNAI3, DOCK11, DST, EDF1, EEF1B2, EEF1D, EEF2, EIF3I, EIF4B, EIF4H, EIF5A2, ENO1, FDPS, FH, FLNA, FLOT1, FLOT2, GAPDH, GART, GATD3, GLG1, GLOD4, GOT2, GPC1, H2AC11, H2AC6, H2BC10, H2BC12, H2BC12L, H2BC13, H2BC18, H2BC21, H2BC9, H3C13, HMGB1, HMGB2, HMGN2, HMGN3, HNRNPA1L2, HNRNPA2B1, HNRNPA3, HNRNPAB, HNRNPK, HNRNPM, HNRNPU, HOMER3, HSP90AA1, HSP90AB1, HSP90B1, HSPA1B, HSPA4, HSPA5, HSPA8, HSPA9, HSPD1, HSPE1, HSPH1, IARS1, IGF2R, INSR, KHSRP, LAMA2, LRIG2, LRRIQ1, MAGOHB, MAP4, MAT2A, MCM2, MCM6, MDH1, MRPS9, MSANTD4, MSN, MTHFD1, MTRR, MYH9, NANS, NASP, NEFM, NIBAN3, NOPCHAP1, NPM1, NSMAF, NUCLEOLIN, PABPC1, PABPC4, PAICS, PCDH12, PCMT1, PCNP, PDAP1, PDCD5, PDE12, PDIA3, PFDN6, PGAM1, PGAM2, PGK1, PGM3, PHB1, PHB2, PIN4, PLEC, PNN, PPA1, PPIA, PRDX1, PRDX2, PRDX6, PRRC2C, PSAT1, PSMA2, PTMS, RAN, RANBP1, REDIC1, RPL10A, RPL11, RPL13, RPL14, RPL19, RPL22, RPL23A, RPL24, RPL26L1, RPL28, RPL31, RPL32, RPL36, RPL36AL, RPL4, RPL5, RPL6, RPL7A, RPS11, RPS15, RPS19, RPS25, RPS3, RPS3A, RPS7, RRM1, SARNP, SEPTIN1, SEPTIN9, SERBP1, SLC1A6, SLC25A6, SLK, SND1, SOD1, SPATA22, SPTAN1, SSB, STIP1, STMN1, SUB1, TAGLN2, TBCA, TCP1, TIMM13, TIMMDC1, TKT, TMSB10, TOMM34, TPT1, TRAP1, TUFM, UBE2L3, UBE2M, WDR1, XRCC6, YWHAB, YWHAE, ZMYND15, ZRANB2

Column: 41467_2022_33951_MOESM9_ESM.xlsx-2_All_XLs_1__FDR-GeneNameB
Caption: utilizing FLAG-, GFP-, and mCherry-tagged versions of FLOT1 and FLOT2 (Supplementary Figs. 5b and **6**)  Dataset 6
Genes (230): ACCS, ACKR4, ACOT7, ACTA1, AGFG1, ALB, ALDOA, ANKAR, ARHGAP6, ARHGDIA, ATIC, ATP5F1B, ATP5F1C, ATP6V1D, BTF3, BTF3L4, CA2, CACYBP, CALR, CAP1, CCT2, CCT4, CCT6A, CCT7, CDC37, CFL1, CKMT2, COA7, CS, CTPS1, CWC27, CYCS, DLD, DLEC1, DTX3L, EDF1, EEF1B2, EEF1D, EEF2, EIF3I, EIF4B, EIF4H, EIF5A2, ENO1, EXOC4, EZH1, FBXO32, FDPS, FH, FLNA, FLOT1, FLOT2, FTH1, GAPDH, GART, GATD3, GCN1, GLOD4, GOT2, H2AC11, H2AC18, H2AC25, H2AC6, H2AC7, H2AX, H2AZ1, H2BC10, H2BC12, H2BC13, H2BC18, H2BC9, H3C13, HMGB1, HMGB2, HMGN2, HMGN3, HNRNPA1L2, HNRNPA2B1, HNRNPA3, HNRNPAB, HNRNPK, HNRNPM, HNRNPU, HSP90AA1, HSP90AB1, HSP90B1, HSPA1B, HSPA4, HSPA5, HSPA8, HSPA9, HSPD1, HSPE1, HSPH1, HYPK, IARS1, IGF2R, KHSRP, MAGOHB, MAP4, MAPKAPK2, MAT2A, MBD1, MCM2, MCM6, MDH1, MRPS9, MSN, MTHFD1, MYH9, NANS, NASP, NCAPH, NEFM, NKTR, NLRP7, NOPCHAP1, NPM1, NUCLEOLIN, NUP50, PABPC1, PABPC4, PAICS, PCMT1, PCNP, PDAP1, PDCD5, PDE12, PDIA3, PFDN6, PGAM1, PGAM2, PGK1, PGM3, PHB1, PHB2, PIN4, PLEC, PMS1, PNN, POLA1, PPA1, PPIA, PRDX1, PRDX6, PRPF6, PRRC2C, PSAT1, PSMA2, PTCH1, PTMS, PTPN2, RAN, RANBP1, RFC3, RPGRIP1, RPL10A, RPL11, RPL13, RPL14, RPL19, RPL22, RPL23, RPL24, RPL26L1, RPL28, RPL32, RPL35, RPL36, RPL36AL, RPL4, RPL5, RPL6, RPL7A, RPS11, RPS15, RPS19, RPS20, RPS21, RPS25, RPS3A, RPS7, RRM1, RSAD2, SAP130, SARNP, SCAF1, SEPTIN1, SEPTIN9, SERBP1, SERPINI2, SET, SLC4A11, SLC9A4, SLK, SMC4, SND1, SOD1, SPATA1, SPTAN1, SSB, STAC3, STIP1, STMN1, SUB1, SYCP2L, TAGLN2, TBCA, TCP1, TESPA1, THAP9, TIMM13, TKT, TMSB10, TOMM34, TPT1, TRAP1, TRPV3, TUFM, UBE2L3, UBE2M, WDR1, XRCC6, YTHDC1, YWHAB, YWHAE, ZFP42, ZNF614, ZNF92, ZRANB2

Column: 41467_2022_33951_MOESM5_ESM.xlsx-3_Lysosomal_Proteins_3_Runs-Gene_names
Caption: to whole-cell lysates31. Accordingly, we enriched lysosomes by superparamagnetic iron oxide nanoparticles (SPIONs, Fig. 1a),3**2**  Dataset 2
Genes (474): ABCA3, ABCB6, ABCB9, ABCC10, ABCD1, ABCD4, ABCE1, ACAA2, ACLY, ACP2, ACTN1, ACTN4, ACTR2, AGA, AGRN, AHCY, AHNAK, AKR1B1, AKT1S1, ALDH1L1, ALDH2, ANK2, ANK3, ANKFY1, ANXA1, ANXA11, ANXA2, ANXA4, ANXA5, ANXA6, AP1B1, AP1G1, AP1M1, AP1S1, AP2A1, AP2A2, AP2B1, AP2M1, AP2S1, AP3B1, AP3D1, AP3M1, AP5M1, AP5S1, APLP2, APOB, APOM, APP, ARL8A, ARL8B, ARSA, ARSB, ARSK, ASAH1, ASPH, ATP11A, ATP11B, ATP11C, ATP13A2, ATP5F1A, ATP5F1B, ATP6AP1, ATP6V0A1, ATP6V0A2, ATP6V0C, ATP6V0D1, ATP6V1A, ATP6V1B2, ATP6V1C1, ATP6V1D, ATP6V1E1, ATP6V1F, ATP6V1G1, ATP6V1H, ATP7B, ATP8A1, ATRAID, ATXN10, B3GLCT, BAX, BCHE, BCL2L11, BLOC1S1, BLOC1S2, BORCS5, BORCS7, BRI3, C3, C6orf120, C9orf72, CAP1, CAPN1, CAPN2, CAT, CCT2, CCT8, CD63, CDC50A, CHGA, CHID1, CHMP1A, CHMP2A, CHMP2B, CHMP3, CHMP4B, CHMP5, CKAP4, CLCN5, CLCN6, CLCN7, CLN3, CLN5, CLTA, CLTC, CMTM6, COL6A1, CPNE1, CPNE3, CPQ, CPS1, CPVL, CREG1, CSNK2B, CSPG4, CST3, CSTB, CTBS, CTSA, CTSB, CTSC, CTSD, CTSF, CTSH, CTSL, CTSO, CTSV, CTSZ, CXCR4, CYB5R3, DAGLB, DDOST, DECR2, DNAJB11, DNAJC13, DNAJC5, DNASE2, DPP7, DRAM2, DTX3L, DYNC1H1, DYNC1LI2, ECE1, EEF1A2, EEF2, EHD1, EHD4, EHHADH, EIF4A1, ENPEP, ENPP1, EPDR1, ERAP1, ESD, ETFA, FABP5, FAF2, FASN, FKBP10, FLOT1, FLOT2, FRRS1, FTH1, FTL, FUCA1, FUCA2, FYCO1, GAA, GABARAP, GALNS, GBA1, GDAP2, GDI2, GGH, GJA1, GLA, GLB1, GLMP, GM2A, GNA11, GNAI1, GNAI3, GNAQ, GNB1, GNB2, GNB4, GNS, GOPC, GOT1, GPC1, GPC3, GPC4, GPC6, GPX1, GRN, GUSB, GXYLT1, HADHA, HADHB, HEBP2, HEXA, HEXB, HFE, HGS, HGSNAT, HLA-DPA1, HLA-DPB1, HMGCL, HPSE, HSD17B10, HSP90AA1, HSP90AB1, HSPA5, HSPA8, HSPD1, HSPG2, IDS, IDUA, IFI30, IGF2R, IMPDH1, IST1, ITM2C, KXD1, LAMP1, LAMP2, LAMP3, LAMTOR1, LAMTOR2, LAMTOR3, LAMTOR4, LAMTOR5, LAPTM4A, LARS1, LDHA, LDLR, LGMN, LIPA, LMBRD1, LNPEP, LPCAT1, LRP1, LRPAP1, LUC7L2, LUC7L3, LYN, M6PR, MAGT1, MAN2B1, MAN2B2, MANBA, MAPK1, MCOLN1, MCOLN2, MCOLN3, MEAK7, MFSD1, MFSD8, MINPP1, MIOS, MLST8, MMGT1, MTHFD1, MTOR, MYO5A, MYO6, NAAA, NAGA, NAGLU, NAPA, NAPG, NCSTN, NEU1, NHLRC3, NPC1, NPC2, NPRL3, NSF, OCIAD1, OSTM1, P2RX4, PA2G4, PCYOX1, PDCD6IP, PGAP6, PI4K2A, PI4KA, PICALM, PIK3C3, PIP4P2, PLA2G15, PLBD2, PLD1, PLD3, POFUT1, POFUT2, POGLUT1, POGLUT3, PON2, PPFIA1, PPT1, PPT2, PRAF2, PRCP, PRDX1, PRDX6, PRKCD, PSAP, PSEN1, PSEN2, PSENEN, PSMD1, PTGES2, PTTG1IP, RAB12, RAB14, RAB18, RAB21, RAB22A, RAB27A, RAB2A, RAB39A, RAB3D, RAB4A, RAB5A, RAB5B, RAB5C, RAB7A, RAB9A, RACK1, RAP1B, RBM39, RDH14, RHEB, RHOB, RMC1, RNASET2, RNF13, RNH1, RPS16, RPS3, RPS4X, RPSA, RPTOR, RRAGC, RUBCN, S100A13, SCARB1, SCARB2, SCP2, SCPEP1, SDC2, SDC4, SDCBP, SEC13, SEH1L, SERPINE2, SGSH, SIAE, SIDT2, SLC11A2, SLC12A4, SLC15A4, SLC17A5, SLC26A11, SLC29A3, SLC2A8, SLC35F6, SLC36A1, SLC37A3, SLC38A12, SLC38A7, SLC38A9, SLC49A4, SLC66A1, SMPD1, SMPDL3A, SNAP23, SNAP29, SNAPIN, SNX1, SNX16, SNX2, SNX3, SNX6, SNX8, SOD1, SORT1, SPG11, SPHK2, SPNS1, SPPL2A, SPPL2B, SQSTM1, SRC, STARD3, STARD3NL, STEAP3, STIP1, STK11IP, STOM, STX12, STX3, STX7, STX8, STXBP2, SUMF2, SURF4, SYNGR1, TCIRG1, TM9SF2, TMEM106B, TMEM165, TMEM175, TMEM179B, TMEM192, TMEM59, TMEM63A, TMEM9, TMEM97, TMEM9B, TOLLIP, TOM1, TOM1L1, TPCN2, TPP1, TRIM23, TRIP10, TTYH3, TUBA1B, TUBB, TUBB4B, TXNDC5, U2AF2, UBA1, UBE2D3, USP5, VAMP3, VAMP4, VAMP7, VAMP8, VAPA, VAT1, VCAN, VCP, VMA22, VPS11, VPS16, VPS18, VPS26A, VPS29, VPS33A, VPS35, VPS39, VPS41, VTI1B, WASHC4, WASHC5, WDR11, WDR24, WDR41, WDR48, WDR59, YWHAZ, ZFYVE26

Column: 41467_2022_33951_MOESM10_ESM.xlsx-3_FLOT_Cargo_Candidates-Genes
Caption: the resulting fractions by data-independent acquisition (DIA) LC-MS/MS and performed label-free quantification (Supplementary Fig. **7**)  Dataset 7
Genes (321): AAGAB, ABHD12, ACSL4, ADCY9, ADGRL1, ADGRL2, ADGRL3, ADISSP, AGO1, AGO2, AGPAT1, AGPAT5, AGTRAP, AKT2, ALG12, AMOT, ANOS1, APOOL, ARFRP1, ARHGEF18, ARID1A, ARMC8, ATG9A, ATPAF1, BAK1, BCL2L13, BCLAF1, BTN3A3, C15orf61, C1orf159, C1orf21, C3orf52, C5orf15, C6orf120, C6orf89, C9orf72, CAB39, CABLES1, CAD, CASC3, CASK, CAVIN1, CCDC137, CCNA2, CCNT1, CCNY, CDC16, CDC27, CDC6, CDCA3, CEP63, CEPT1, CISD2, CLCN5, CLYBL, CNNM3, COMMD8, COPS8, COX6C, COXFA4, CPD, CRAT, CSTF2T, CUTA, DAD1, DAP3, DCP2, DCTN5, DECR2, DERA, DHODH, DHX38, DMAC1, DNAAF2, DNAJB1, DNAJC6, EBAG9, ECSIT, EIPR1, ELOVL1, EMC6, ENKD1, EP400, EPM2A, ERCC5, ERVK3-1, EXD2, FAM117B, FAM20B, FAM8A1, FARP1, FASTKD2, FBXO7, FBXO9, FGFR1, FHIP2A, FUCA2, GALNT1, GARRE1, GDAP2, GGT7, GLG1, GM2A, GNA11, GNG5, GOLGA7, GOLPH3L, GORAB, GPRASP2, GRIP1, GTSE1, H3-7, HERC5, HERPUD1, HMGN1, HMOX1, HPS6, HS2ST1, HSD17B11, HSDL1, IFT27, INCENP, INPP5F, IPO7, ISCU, JAGN1, KANK3, KIFBP, KIN, KLRG2, LDOC1, LETMD1, LGALS3, LGALS3BP, LGR4, LIMCH1, LYSMD1, MAGOH, MAIP1, MAP4, MBOAT7, MCEE, MCM3AP, MET, MGAT1, MGST2, MPC1, MPHOSPH6, MRPL16, MRPS14, MT-ATP8, MT-ND5, MTCH1, MTERF4, MXRA7, MYO9B, NDUFB1, NDUFB8, NDUFV3, NEK1, NEO1, NFATC2IP, NME3, NME6, NOTCH1, NPTN, NR2F6, NRCAM, NSUN4, NUDT5, NUP35, OSTM1, OXSM, PAF1, PARD6B, PARL, PATJ, PCNP, PEX16, PIGO, PIGT, PIN4, PLSCR1, PNPLA4, POGZ, POLDIP3, POLR1B, POLR2D, POLR2G, POLR2I, POLR2L, POMGNT1, POMK, PPIE, PPIL2, PPP3CC, PPP4R3A, PREP, PRRC1, PSMB3, PTCD3, PTTG1IP, RAB18, RAB34, RAD51C, RAP2C, RBFA, RBM6, REL, RGS10, RHBDD3, RNF213, RNF5, ROCK1, ROMO1, RPP30, RPUSD3, RRBP1, SAC3D1, SAMD9, SEC24A, SFXN2, SHPRH, SIGMAR1, SLC12A7, SLC18B1, SLC25A12, SLC25A16, SLC25A19, SLC25A21, SLC25A3, SLC26A2, SLC37A4, SLC39A7, SLC43A1, SLX9, SMAD3, SMARCAL1, SMG1, SMNDC1, SMPD2, SMYD4, SNX11, SORL1, SOX2, SPCS3, SPG7, SPNS1, SRRM1, SSR3, STT3B, STX8, SYNGR1, TAF9, TANC1, TBC1D5, TBC1D9B, TEPSIN, TEX10, TGFBRAP1, TGOLN2, TIMELESS, TIMM21, TIMP1, TM9SF3, TMEM109, TMEM115, TMEM123, TMEM131, TMEM165, TMEM201, TMEM245, TMEM256, TMEM50A, TMEM59, TMEM68, TMEM9, TNRC6C, TOMM5, TOR1AIP2, TRAF2, TRAF6, TRIM65, TRIO, TRIR, TRMT1, TRMT10A, TSPAN18, TTC17, TVP23C-CDRT4, TWNK, TYSND1, U2SURP, UBE2G1, UGCG, UQCC1, USP13, USP30, USP9X, VANGL1, VEZT, VGLL4, VIPAS39, VMA12, VMA21, VPS52, VPS8, VTI1B, WAC, WDR47, WFS1, WWP2, YIF1B, ZC3H4, ZC3H7B, ZCCHC4, ZFPL1, ZMPSTE24, ZNF414, ZNF830, ZPR1

Column: 41467_2022_33951_MOESM10_ESM.xlsx-4_FLOT_Depleted_Proteins-Genes
Caption: the resulting fractions by data-independent acquisition (DIA) LC-MS/MS and performed label-free quantification (Supplementary Fig. **7**)  Dataset 7
Genes (421): AAMP, AARS1, AASDHPPT, ABCE1, ABHD11, ACAA2, ACAP2, ACBD6, ADI1, AFG1L, AKAP17A, ALDH6A1, ALG13, ANAPC1, ANKHD1, ANKRD52, ANO6, AP2A1, APBA2, ARAP1, ARF6, ARFGEF2, ARFGEF3, ARIH2, ARL1, ARL8B, ARMC6, ASPH, ATG2A, ATIC, ATP6AP1, ATP7A, AZI2, BAG2, BAG3, BCKDK, BICD1, BLMH, BRAT1, BUD31, C11orf58, C12orf43, C1orf198, C1orf52, CAMSAP2, CBR4, CBX8, CC2D1B, CCDC28A, CCDC59, CCDC86, CCDC9, CD63, CDC34, CDH2, CDK16, CDK2AP1, CDK5, CEP290, CEP85L, CFAP298, CHCHD10, CHCHD5, CHD1, CHD2, CHD4, CLASP2, CLCC1, CLK4, CLNS1A, CLUH, CMC2, CNOT10, CNOT8, COG4, COMTD1, COQ5, COQ8B, CORO1C, COX16, CPNE2, CRLF3, CTBP2, CTR9, CTSA, CUL2, CUL5, CWC27, CWF19L1, D2HGDH, DAZAP1, DBT, DDHD1, DDI2, DDRGK1, DDX42, DDX51, DDX55, DERPC, DHX36, DHX37, DMBT1, DNAJC8, DNAJC9, DNMBP, DOCK11, DOCK9, DPP3, DSC3, DYNC1I2, DYRK1A, EBF3, ECD, ECHS1, ECI2, EDEM3, EEF1A2, EFL1, EHD4, EIF1B, EIF5A2, ELMO2, ELOVL5, ELP3, ENPEP, EPB41L5, EPHA3, ERI3, ESD, ESRRA, ESS2, EXOSC6, FAM171A1, FAM3C, FANCD2, FASTKD3, FASTKD5, FAT1, FMOD, FOXK1, GATD1, GDPD1, GID8, GIGYF1, GLDC, GLE1, GLYR1, GNB2, GPATCH2, GRB2, GTPBP2, GULP1, GXYLT1, H3C15, HABP4, HAPLN3, HECTD4, HERC4, HEXB, HPS3, HSPA4, HSPE1-MOB4, HYCC1, IARS2, IBTK, IFT81, IGFBP2, INTS14, IQCB1, IQGAP2, IREB2, IRGQ, ITCH, ITSN1, JMY, JPT1, KAT7, KCTD5, KDM3A, KDM5C, KIAA0319L, KIAA2013, KIF18B, KIF3B, KIF7, KLHL11, KRR1, LAMA4, LAMTOR5, LANCL1, LIG4, LMTK2, LSM6, LTN1, LYAR, MAGI1, MAGT1, MALT1, MAP1LC3B2, MAP2K7, MAP4K3, MAPK1IP1L, MAZ, MBD3, MED15, MED17, MED29, METTL17, METTL2B, MICAL3, MINK1, MNAT1, MOCS3, MORF4L1, MOSPD2, MPHOSPH8, MPO, MPRIP, MRC2, MRFAP1, MRPL3, MRPL35, MRPL54, MRPS16, MSH3, MT-ND1, MTO1, MTR, MYO19, NAPG, NAT14, NCAPD3, NDC80, NDUFAF1, NEK4, NELFB, NEU1, NGLY1, NGRN, NHSL3, NKAP, NOB1, NOL7, NOP14, NOPCHAP1, NRDE2, NT5DC3, NUBP2, NUBPL, NUCB1, NUCKS1, OBSL1, OGFOD3, OGN, OIP5, OSGEPL1, P3H4, PABPC4, PAK2, PCBP2, PCDH17, PCSK6, PDLIM4, PDPR, PFDN4, PFDN5, PGAP6, PGD, PHAF1, PHF5A, PHKG2, PHPT1, PIN1, PKN3, PLEKHA7, PLPBP, PMS1, PNP, POLA1, POLE3, POLRMT, PPFIA3, PPP1R11, PPP2R2A, PPP6R3, PQBP1, PRKCI, PRORP, PRPSAP1, PRR11, PSAT1, PSME3, PTK2, PTP4A2, PTPRG, PUM2, PUM3, PXN, PYCR2, RAB10, RAB39A, RAB5A, RABEP1, RABGAP1, RABL3, RALGAPB, RBM19, RBM3, RBSN, RICTOR, RINT1, RIPK2, RNASEH1, RNF128, RNF20, RNF40, RPF2, RPL15, RPN1, RPS27L, RPS6KA1, RPS6KB1, RRAGC, RTF2, RUBCN, S100A11, SCAF1, SENP3, SF3B5, SH3KBP1, SHOC2, SIRAL1, SKP1, SLC12A6, SLC12A9, SLC16A1, SLC1A3, SLC20A1, SLC25A20, SLC35E1, SLC4A1AP, SLIT2, SMARCC2, SND1, SNRPC, SNRPD1, SNX33, SON, SOS1, SPAST, SPTBN2, SQLE, SRP68, STAT3, STC2, STRN4, SUPT5H, SWAP70, TAB1, TACC1, TAF6L, TAPBP, TCEANC2, TERF2IP, TFDP1, THAP5, THOC1, THUMPD1, TIMM10, TIMM17A, TMBIM6, TMED8, TMEM181, TNKS, TOM1L2, TOP3A, TOP3B, TOPBP1, TOR3A, TRA2B, TRAPPC1, TRAPPC2L, TRAPPC6B, TRIOBP, TRMT1L, TRMT5, TSPAN3, TTC5, TXN2, TXNDC15, TXNL1, UBA5, UBAP1, UBE2L3, UBE2N, UBE4A, UBL7, UBN2, UBXN4, UBXN6, UQCRQ, USP11, USP25, UTP20, UVRAG, VAMP4, VARS2, VAV2, VPS41, VRK1, WASF3, WDR26, WDR46, XPNPEP1, YIPF2, YIPF4, ZBTB10, ZC3H15, ZC3H8, ZC3HC1, ZSWIM8

Column: 41467_2022_33951_MOESM10_ESM.xlsx-6_Functional_Clustering_STRING-node1
Caption: the resulting fractions by data-independent acquisition (DIA) LC-MS/MS and performed label-free quantification (Supplementary Fig. **7**)  Dataset 7
Genes (188): ABHD12, ACSL4, ADCY9, ADGRL2, ADISSP, AGO1, AGO2, AGPAT1, AGPAT5, AGTRAP, AKT2, ALG12, AMOT, ANOS1, APOOL, ARFRP1, ARHGEF18, ARID1A, ARMC8, ATG9A, ATPAF1, BAK1, BCLAF1, C6orf120, C9orf72, CABLES1, CAD, CASC3, CASK, CAVIN1, CCNA2, CCNT1, CDC16, CDC27, CDC6, CDCA3, CEP63, CISD2, CLCN5, CLYBL, COMMD8, COPS8, COX6C, COXFA4, CPD, CRAT, CSTF2T, CUTA, DAD1, DAP3, DCP2, DCTN5, DECR2, DERA, DHODH, DHX38, DNAAF2, DNAJB1, DNAJC6, ECSIT, EIPR1, ELOVL1, EMC6, EP400, EPM2A, ERCC5, FAM20B, FAM8A1, FASTKD2, FBXO7, FBXO9, FGFR1, FHIP2A, FUCA2, GALNT1, GARRE1, GGT7, GLG1, GNA11, GNG5, GOLGA7, GOLPH3L, GPRASP2, GTSE1, H3-7, HERC5, HMGN1, HMOX1, HSD17B11, HSDL1, INCENP, INPP5F, IPO7, ISCU, JAGN1, KANK3, KIN, LGALS3, LGR4, LIMCH1, MAGOH, MCEE, MCM3AP, MET, MGAT1, MPHOSPH6, MRPL16, MRPS14, MT-ATP8, MT-ND5, MTCH1, MTERF4, MYO9B, NDUFB1, NDUFB8, NDUFV3, NEO1, NFATC2IP, NME3, NME6, NOTCH1, NSUN4, NUDT5, NUP35, PAF1, PARL, PATJ, PCNP, PEX16, PIGO, PIN4, POGZ, POLDIP3, POLR1B, POLR2D, POLR2G, POLR2I, POLR2L, POMGNT1, PPIE, PPIL2, PREP, PSMB3, PTCD3, RAB18, RAB34, REL, RNF213, RNF5, ROCK1, ROMO1, RPP30, SFXN2, SHPRH, SLC25A19, SLC25A3, SLC39A7, SMAD3, SMARCAL1, SMNDC1, SMPD2, SOX2, SPCS3, SPG7, SRRM1, SSR3, STT3B, STX8, TAF9, TANC1, TBC1D5, TGFBRAP1, TGOLN2, TIMM21, TIMP1, TM9SF3, TMEM109, TMEM50A, TMEM9, TRAF2, TRMT1, UBE2G1, USP13, USP30, VIPAS39, VMA12, VPS52, VPS8

Column: 41467_2022_33951_MOESM10_ESM.xlsx-6_Functional_Clustering_STRING-node2
Caption: the resulting fractions by data-independent acquisition (DIA) LC-MS/MS and performed label-free quantification (Supplementary Fig. **7**)  Dataset 7
Genes (192): ADGRL1, ADGRL2, AGO2, AGPAT5, AKT2, ANOS1, CAVIN1, CCNA2, CCNT1, CCNY, CDC16, CDC27, CDC6, CDCA3, COPS8, COXFA4, CSTF2T, DAD1, DCP2, DECR2, DHODH, DHX38, DNAJC6, ELOVL1, ENKD1, EP400, FBXO7, FBXO9, FGFR1, FUCA2, GALNT1, GM2A, GNA11, GNG5, GOLGA7, GPRASP2, GRIP1, GTSE1, H3-7, HERC5, HERPUD1, HMGN1, HMOX1, INCENP, INPP5F, IPO7, LETMD1, LGALS3, LGALS3BP, LYSMD1, MAGOH, MAP3K20, MBOAT7, MCEE, MGAT1, MGST2, MPHOSPH6, MRPL16, MRPS14, MT-ATP8, MT-ND5, MTERF4, MXRA7, NDUFB1, NDUFB8, NDUFV3, NEK1, NEO1, NME3, NME6, NOTCH1, NPTN, NR2F6, NSUN4, NUDT5, NUP35, OSTM1, OXSM, PAF1, PARD6B, PATJ, PEX16, PIGO, PIGT, PLSCR1, PNPLA4, POGZ, POLDIP3, POLR1B, POLR2D, POLR2G, POLR2I, POLR2L, POMK, PPIE, PPIL2, PPP3CC, PRRC1, PSMB3, PTCD3, PTTG1IP, RAB18, RAB34, RAD51C, RAP2C, REL, RGS10, RHBDD3, RNF213, RNF5, ROCK1, ROMO1, RPP30, RPUSD3, RRBP1, SAC3D1, SAMD9, SEC24A, SFXN2, SHPRH, SIGMAR1, SLC12A7, SLC25A16, SLC25A19, SLC25A21, SLC25A3, SLC26A2, SLC37A4, SLC39A7, SMAD3, SMG1, SMNDC1, SMPD2, SORL1, SOX2, SPCS3, SPG7, SPNS1, SRRM1, SSR3, STT3B, STX8, TAF9, TBC1D5, TBC1D9B, TEX10, TGFBRAP1, TGOLN2, TIMELESS, TIMM21, TIMP1, TM9SF3, TMEM109, TMEM115, TMEM123, TMEM201, TMEM245, TMEM68, TMEM9, TNRC6C, TOMM5, TRAF2, TRAF6, TRIO, TRMT1, TRMT10A, TYSND1, U2SURP, UBE2G1, UGCG, UQCC1, USP13, USP30, USP9X, VEZT, VGLL4, VIPAS39, VMA12, VMA21, VPS52, VPS8, VTI1B, WAC, WDR47, WFS1, WWP2, ZC3H4, ZFPL1, ZMPSTE24, ZNF414, ZNF830, ZPR1

Column: 41467_2022_33951_MOESM6_ESM.xlsx-1_All_XLs_5__FDR-GeneNameA
Caption: peptide fractionation, and analysis by LC-MS/MS (Fig. 1a). Analysis of the XL-LC-MS/MS dataset with XlinkX**3**  Dataset 3
Genes (1002): AARS1, ABCA4, ABCB1, ABCB6, ABCC4, ABCG1, ACADM, ACAT1, ACIN1, ACOT1, ACP2, ACSL3, ACTA1, ACTG1, ACTR1A, ACYP2, ADAMTS14, ADAMTS20, ADAT1, ADGRL2, ADRM1, AFDN, AFF1, AGGF1, AHNAK, AIFM1, AK2, AK4, AKAP1, AKAP11, AKAP3, ALCAM, ALDH18A1, ALDH1B1, ALDOA, ALMS1, AMFR, ANKHD1, ANKLE2, ANKRD31, ANXA1, ANXA2, ANXA2R, ANXA4, ANXA5, ANXA6, AP2A1, AP2B1, AP2M1, APLP2, APMAP, APOE, ARFIP1, ARGLU1, ARHGAP35, ARL6IP4, ARL8B, ASAH1, ATAD3A, ATAD3C, ATF7IP2, ATL2, ATP11B, ATP1A1, ATP1B3, ATP2A2, ATP2B1, ATP2B3, ATP2B4, ATP5F1A, ATP5F1B, ATP5F1C, ATP5F1D, ATP5F1E, ATP5IF1, ATP5ME, ATP5PF, ATP5PO, ATP6V0A1, ATP6V1A, ATP6V1B2, ATP6V1D, ATP6V1E1, ATP6V1G1, ATP6V1H, B2M, BASP1, BCAP31, BCAT2, BCKDHA, BCKDK, BEST4, BFSP2, BHLHE40, BPNT2, BRSK2, BRWD1, BSG, BTF3L4, C1QBP, C1QL1, C8orf88, C9orf43, CALCOCO1, CALR, CALU, CAMK2D, CAMKMT, CANX, CAP1, CAPZB, CASK, CAT, CAV2, CBX3, CBX6, CCDC124, CCDC141, CCDC158, CCDC171, CCDC18, CCDC47, CCL23, CCT2, CCT3, CCT4, CCT5, CCT6A, CCT6B, CCT7, CCT8, CD55, CD58, CD59, CDADC1, CDC25B, CDC42BPB, CDC42BPG, CDC73, CDH9, CDK5RAP2, CDNF, CEACAM5, CELF4, CENPN, CEP131, CEP164, CEP350, CEP44, CFAP184, CFL1, CGN, CGNL1, CHCHD3, CHD1L, CHD4, CHID1, CIDEB, CIMAP1A, CIT, CKAP4, CKB, CKMT1A, CLCA1, CLCN5, CLCN7, CLPB, CLPP, CLPX, CLTC, CMPK1, CNP, CNTRL, COA3, COA7, COL12A1, COL19A1, COL6A2, COL7A1, COMT, COQ10A, CORO1B, CORO1C, COX17, COX4I1, COX5A, COX5B, COX6C, CPD, CPNE1, CPOX, CPT2, CPVL, CS, CSGALNACT2, CSMD2, CSTF3, CTCF, CTNND1, CTPS1, CTSC, CTSD, CUL4A, CWC27, CXADR, CYB5B, CYB5R3, CYP4F8, DAP3, DBT, DDI2, DDRGK1, DDX1, DDX21, DDX46, DEF8, DEPDC1, DHCR7, DHX9, DIP2A, DKC1, DLC1, DLD, DLGAP5, DLST, DNAH11, DNAH17, DNAH3, DNAH5, DNAH9, DNAJC13, DNASE2, DNM2, DNM3, DPPA5, DSG2, DSP, DST, DTNB, DUS3L, DUSP21, DYNC1H1, EBNA1BP2, ECHS1, ECI1, EDF1, EEF1B2, EEF1D, EEF1E1, EEF1G, EEF2, EFCAB10, EFHC1, EFNB1, EIF3A, EIF3I, EIF4A1, EIF4A3, EIF4B, EIF4E, EIF4G1, EIF5A2, ELOA, EMC8, ENO1, EP400, EPB41, EPB41L2, EPHA3, EPHX1, EPHX2, ERH, ERLIN2, ERP29, ESYT1, ESYT2, ETFA, ETFB, ETV2, EXOC6B, EZR, FAM161B, FAM162A, FAM53B, FANK1, FARS2, FBL, FDX1, FGD3, FGF10, FGF2, FH, FILIP1L, FKBP8, FLNA, FLOT1, FLOT2, FLRT2, FMR1NB, FNDC3A, FRK, FTL, GABBR1, GABRA4, GAD1, GALK2, GALNT16, GALNT2, GALNT7, GAN, GAPDH, GAS2L3, GATB, GATD3, GBF1, GBP6, GGH, GIT1, GLA, GLB1, GLS, GLUD1, GLUD2, GNA11, GNB1, GNG12, GOT2, GPAT4, GPC1, GPKOW, GPR34, GPX5, GRAMD2B, GRHPR, GRPEL1, GTF2E1, GTF2I, GTPBP10, H1-2, H1-4, H2AC11, H2AC18, H2AC25, H2AC4, H2AC6, H2AX, H2AZ1, H2BC11, H2BC12, H2BC13, H2BC15, H2BC17, H2BC21, H2BC26, H2BC5, H2BC9, H3C15, H4C1, HADH, HADHA, HADHB, HDAC2, HDC, HDLBP, HEXA, HEXB, HGS, HIP1, HK1, HMGA1, HMGB1, HMGB2, HMGB3, HMGN1, HMGN2, HMGN3, HMGN4, HMOX2, HNRNPA1, HNRNPA2B1, HNRNPA3, HNRNPAB, HNRNPC, HNRNPD, HNRNPDL, HNRNPK, HNRNPL, HNRNPM, HNRNPR, HNRNPU, HOOK1, HSD17B4, HSD17B7, HSF2, HSP90AA1, HSP90AB1, HSP90B1, HSPA1B, HSPA4, HSPA4L, HSPA5, HSPA8, HSPA9, HSPD1, HSPE1, HVCN1, HYOU1, IARS1, IARS2, IDH2, IDH3A, IGF1R, IGF2R, IKBIP, IL15, IMMP2L, IMMT, INSR, INTS6, IQGAP3, ITGA1, ITGB1, IVNS1ABP, JPH2, JRK, KAT8, KCND3, KCNH1, KGD4, KHDRBS1, KHSRP, KIF15, KIF18A, KIF1A, KIF20B, KIF2B, KIF5B, KMT2A, KRT1, KTN1, KXD1, LAMA4, LAMB1, LAMC1, LAMTOR1, LAMTOR2, LAMTOR3, LAMTOR5, LANCL3, LARS2, LDHA, LDHAL6B, LDHB, LETM1, LIG3, LIG4, LIN7C, LMAN1, LMBRD1, LMLN, LMNA, LMNB1, LMNB2, LNPK, LONP1, LONRF2, LRPPRC, LRRC37A3, LRRC59, LRRC61, LSS, LTO1, MACROD1, MAFB, MAGEA4, MAGEB17, MAGOHB, MAGT1, MANF, MATR3, MCAM, MCCC1, MCCC2, MCM2, MCPH1, MDH1, MDH2, MED13L, MESD, MICALL1, MINK1, MIOS, MIPEP, MIX23, MKRN2, MMAB, MMADHC, MMGT1, MMRN1, MON2, MPHOSPH6, MRM3, MROH2B, MRPL12, MRPL16, MRPL37, MRPL45, MRPL46, MRPL51, MRPL52, MRPL55, MRPS18B, MRPS22, MRPS27, MRPS34, MRPS35, MRPS7, MRPS9, MSANTD4, MSN, MTHFD1L, MTMR4, MVP, MXRA5, MXRA7, MYBBP1A, MYBPC1, MYCBP2, MYDGF, MYH10, MYH8, MYH9, MYLK, MYLK2, MYO3B, MYO5B, MYO6, MYT1L, NAGLU, NARS1, NBEAL1, NCOA3, NCOA5, NDUFA2, NDUFA5, NDUFA7, NDUFA8, NDUFA9, NDUFAF4, NDUFB7, NDUFB9, NDUFS1, NDUFS3, NDUFV1, NDUFV2, NEB, NECTIN2, NEFH, NEFL, NEFM, NENF, NFS1, NIN, NIPSNAP1, NIPSNAP2, NME2, NNT, NOC2L, NOLC1, NONO, NPM1, NRXN2, NSD3, NSF, NT5DC2, NUCB2, NUCLEOLIN, NUMA1, NUP85, OAT, OCLN, OSBPL8, OXCT1, P3H3, P4HA1, P4HB, PA2G4, PABPC1, PAICS, PAMR1, PANO1, PANX3, PARP1, PARP2, PATL1, PAX6, PCDHA13, PCDHGA2, PCID2, PCK2, PCMT1, PDAP1, PDCD4, PDGFRL, PDHA1, PDHB, PDHX, PDIA3, PDIA4, PDIA6, PDSS1, PEX5L, PFAS, PFN1, PGAM5, PGK1, PGRMC1, PGRMC2, PHACTR2, PHB1, PHB2, PHEX, PHGDH, PI4K2B, PIK3C3, PIK3R3, PKM, PLCL1, PLEC, PLEKHG2, PLIN1, PLS3, PLXNA1, PLXNB2, PM20D2, PMPCA, PNKP, PNN, PNPT1, POFUT1, POGLUT3, POLA2, POLK, POMT1, PPFIA1, PPIA, PPIB, PPIF, PPIG, PPIL1, PPP2CA, PPT1, PPT2, PRCP, PRDX1, PRDX4, PREB, PRKCSH, PRKDC, PRKG2, PROX2, PSAP, PSAT1, PSIP1, PSMA2, PSMA7, PSMB5, PSPC1, PTCD3, PTK2, PTK7, PTPN14, PTPN22, PTPRF, PUS1, PUS7, PWP1, R3HDM4, RAB10, RAB11A, RAB11B, RAB11FIP1, RAB11FIP2, RAB18, RAB1B, RAB23, RAB28, RAB5B, RAB5C, RAB7A, RAD52, RALA, RAN, RANGAP1, RAVER1, RBBP6, RBMX, RBMXL1, RCC2, RCN1, RCN2, RDH11, RDH5, RDX, REEP5, REV3L, RIDA, RNASET2, RNF5, ROBO1, ROR2, ROS1, RP9, RPA1, RPA2, RPAP1, RPL10, RPL10A, RPL10L, RPL11, RPL12, RPL13, RPL13A, RPL14, RPL18, RPL19, RPL21, RPL24, RPL26L1, RPL27, RPL28, RPL29, RPL3, RPL30, RPL31, RPL32, RPL34, RPL35, RPL35A, RPL36, RPL36AL, RPL39, RPL3L, RPL4, RPL5, RPL6, RPL7A, RPL8, RPN1, RPS11, RPS12, RPS13, RPS14, RPS15, RPS15A, RPS19, RPS2, RPS20, RPS21, RPS23, RPS25, RPS28, RPS29, RPS3A, RPS4X, RPS5, RPS6, RPS7, RPTOR, RRAGA, RRBP1, RTN4, RXRA, RYR3, S100A10, S100A11, SACM1L, SAFB, SAMHD1, SAMM50, SAP18, SARS2, SAXO6, SCAMP2, SCAMP3, SCCPDH, SCFD1, SCN3A, SCPEP1, SCRIB, SDF2, SDHA, SDHB, SDSL, SEC13, SEC61B, SEPTIN1, SEPTIN11, SEPTIN12, SEPTIN8, SERBP1, SERP1, SERPINB10, SERPING1, SERPINH1, SET, SETD5, SFPQ, SFXN2, SHANK3, SHMT2, SIPA1L3, SIRAL2, SIRT6, SKIL, SLC16A1, SLC17A7, SLC1A3, SLC1A5, SLC25A11, SLC25A13, SLC25A5, SLC25A6, SLC3A1, SLC7A5, SLCO1A2, SLMAP, SMC1A, SNAP29, SND1, SNRK, SNRNP200, SNRNP70, SNRPD2, SNTB1, SNX29, SOD1, SOD2, SOX2, SPAG17, SPCS3, SPIRE1, SPOCK1, SPON2, SPRR1A, SPTAN1, SPTBN1, SPTLC1, SPTLC2, SRA1, SRFBP1, SRGAP2, SRP68, SRPRB, SRPX, SRRM1, SRSF10, SRSF5, SRSF9, SSB, SSR3, SSRP1, ST13, ST8SIA4, STIP1, STMN1, STX12, STX16, STX7, STX8, SUCLA2, SUCLG1, SUCLG2, SUPT16H, SURF2, SVIL, SYCP2, SYNCRIP, SYNE3, SYTL4, TACC2, TACO1, TAF7, TARS2, TASP1, TBCA, TBL2, TC2N, TCERG1L, TCHH, TCOF1, TECR, TENT2, TESK1, TEX14, TEX15, TEX264, TFAM, TFIP11, TFRC, TGIF2, THOC2, THOC3, THOC5, TIMCC, TIMM13, TIMM50, TIMM8B, TJP1, TKT, TLE6, TLR3, TM9SF1, TMA16, TMED10, TMEM126B, TMEM9, TMPO, TMPRSS6, TMX2, TNFAIP6, TNKS, TOMM70, TOP1MT, TOPAZ1, TP53, TPI1, TPM3, TPM4, TPTE2, TRAF4, TRAP1, TRIB3, TRIM16, TRIM28, TRPV6, TRRAP, TSFM, TSGA10, TTK, TTLL4, TTLL9, TTN, TUBB, TUBGCP5, TUFM, TUT4, TXNDC12, TXNDC5, TXNL4B, TYW1B, U2AF2, UBAP1, UBC, UBE2V2, UBTF, UBXN4, UGGT1, UGP2, UGT2A3, UPF1, UPF3B, UQCRC2, USF3, UTRN, VAMP3, VAPA, VAPB, VARS1, VCP, VDAC1, VDAC2, VDAC3, VIM, VPS26B, VRK2, VTI1B, WARS2, WASHC4, WDR7, WNK1, WNT5A, WRAP73, XDH, XPR1, XRCC1, XRCC5, XRCC6, YARS2, YBX1, YWHAB, YWHAE, YWHAG, YWHAZ, ZC3HAV1, ZDHHC5, ZFHX4, ZIM3, ZMYM2, ZNF382, ZNF530, ZNF618
